Paper: PMC6531832
Gene lists read by software from the paper's tables and supplementary files (Rummagene). Names were converted to human gene symbols, whatever the organism studied; row order is not kept.

Column: mmc1.xlsx-Summary-Gohlke_et_al_Suppl_Table_1_18O_proteomics_BAT
Caption: Multimedia component 1
Genes (230): ACAA2 ACAD10 ACAD11 ACAD9 ACADVL ACAT1 ACAT2 ACLY ACSS2 ACTN2 ACTN3 ADAM18 ADHFE1 ADK ADPRS ADRM1 AFG3L2 AHNAK AIFM1 AMPD3 ANPEP ANXA5 AP1G1 APEH APOA1 APOA4 ARL3 ARPC1B ASL AZGP1 BCAT2 BCKDHA BLMH BSG C3 C9 CA2 CA3 CACNA2D1 CALU CARS1 CASQ1 CAVIN2 CBR1 CCT2 CCT4 CCT6A CCT7 CD36 CFD CFH CHORDC1 CLIC1 COL15A1 COL1A1 COL6A3 COQ3 COQ6 COQ9 CSRP1 CTSB CYFIP1 DDB1 DHRS7 DHX15 DHX9 DLAT DPP3 EEF1A1 EEF1E1 EGFR EIF1AX EIF3H EIF4A1 EIF4B EIF4EBP1 ERAP1 ERP44 ETFA F13A1 FAH FAM120A FHL3 FKBP4 FN3KRP FTH1 FUBP1 GBE1 GCLC GDI2 GPX3 GSTO1 H3-3A HADHB HARS2 HDGF HK1 HNRNPA2B1 HNRNPF HNRNPL HNRNPU HP HPX HSD17B10 HSPG2 HSPH1 IDE INPP1 ITGB1 ITIH1 ITIH3 KARS1 KHSRP KIF5B KRT10 KYAT3 LAMA2 LAMB1 LIPE MAT2A MCAM MCAT MDP1 MMAA MRPL20 MRPL3 MRPL39 MRPL40 MRPL41 MRPS30 MTAP MTHFD1 MYBPC1 MYH11 MYH13 MYH2 MYH3 MYH4 MYH8 MYOM2 MYOZ1 NADK2 NAPRT NDUFA8 NDUFB7 NID1 NR1I3 NUCLEOLIN NUDT5 NUMA1 OAT ORM1 OTUB1 PABPC1 PAICS PARVA PCK2 PDIA3 PDIA4 PDK1 PDLIM1 PDLIM3 PFAS PFN2 PGAM2 PGD PGM1 PLAA PNPO POSTN PPP1R7 PRELP PSMB7 PSMC2 PSMD5 PTCD3 PTPA PYGM RBM8A REEP5 RMDN1 RPL37A RPL5 RPN1 RPS8 RRBP1 RTCB SAMHD1 SCP2 SEC23A SELENBP1 SEPSECS SERPINF2 SERPING1 SERPINH1 SF3B1 SF3B3 SFPQ SHMT1 SHMT2 SIRT5 SLC25A12 SLC25A42 SLC4A1 SOD3 SRSF2 SSB SYNCRIP TAGLN TARDBP TATDN1 TFG TGM2 TIGAR TMEM143 TPP2 TRIM72 TTC38 TTLL12 TUBB4B TXNL1 UBA2 UGGT1 VARS1 WARS1 XPNPEP1 YBX1 YBX2 YWHAB ZBED5

Column: mmc1.xlsx-Summary-Unnamed_12
Caption: Multimedia component 1
Genes (11): CD36 COL15A1 COL1A1 COL4A2 COL6A3 HSPG2 ITGB1 LAMA2 LAMB1 LAMC1 POSTN
